Paper: PMC13627662
Source: Rummagene, which extracts columns of genes from supplementary tables. Genes are given as human symbols even where the study used another organism, and not in the table's order.

Column: 42003_2026_10791_MOESM4_ESM.xlsx-Supplementary_Data_2-Unnamed_25
Genes (359): TRIO, RAI1, SHOC2, TH, POC5, BRAF, SIX3, LONRF1, PATJ, THADA, CDC123, IKZF2, KCNJ11, CAMK2B, SCYL1, GP2, SPRED2, CEBPB, SLC30A8, LTK, PDE2A, JPH1, EPC2, TRPS1, ZNRF3, MYL7, IRS1, EGFL7, TSPAN8, CELF1, MRPS30, PPARG, GOLIM4, HMG20A, MRPL23, CCDC9B, EYA2, ZNF208, MTNR1B, LRFN2, BCL11A, SPRY2, INSR, TRIB1, ASCL2, MNX1, SCTR, EFR3A, NFATC2, DHODH, OLFM4, TCF7L2, KLF14, CMIP, PCGF3, TLE4, DEUP1, WDR45B, POLK, QKI, CTBP1, ABO, REPS1, C12orf43, IL20RA, WSCD2, CADPS, P2RX4, CTRB2, KCNU1, PDE10A, E2F3, CRHR2, LAMA1, FGF9, SSPN, RNF6, MBNL1, GRM8, BDNF, NKX2-2, RREB1, STARD10, HABP2, CALCR, KRTAP5-6, HNF1B, SLC1A2, FAM241B, SFMBT1, PNPLA3, PTEN, RASA4, MLX, HNF4A, ETV1, RBM19, NAP1L4, APOE, NEUROG3, UBE2E2, GNPDA2, KDM4B, DMRTA1, WFS1, CLEC14A, DMRT2, EIF2S2, PEPD, ZMIZ1, PIK3R1, ARL15, PDHX, RBM6, C2CD4A, PPP4R3A, PROX1, CKB, TRAF3, TP53INP1, KL, PLEKHA1, MTRES1, NKX6-3, MSRA, EVI2A, FAM234A, GIP, SOX2, MYO5C, GPAT4, RRAGA, TSPAN15, PRC1, MOGAT2, CEP68, MACF1, AKAP6, GNAS, AOC1, ETS1, SLC2A2, MYC, ARPIN-AP3S2, INS, ZNF169, CENPW, TCF12, MOB1B, TFAP2B, PAM, PLEKHS1, PTCH1, SLC30A10, NFAT5, ZFHX3, FGFR3, ADCY5, HERC2, SPG7, ADAMTS9, USP44, STEAP2, ADA, RIT2, ARID5B, NRXN3, SUMO2, HIVEP2, SUGP1, FGFR4, HSD17B12, MAST2, GRB14, ATP2A3, TSEN15, IRF2BPL, COBLL1, CRY2, DGKD, BCL2, RANBP3L, PRDM5, AUTS2, ANKRD55, SLC12A8, TLE1, ACSL1, PIK3C2B, XTBD1, USP36, TCF4, PITPNC1, CCND1, HNF1A, PARP11, GLP2R, PTGFRN, NUS1, TENT5C, PTPN9, RASGRP1, EML2, TLCD3B, CDKN1C, HMGB1, SRFBP1, NFE2L3, PRIM1, ABCB10, JMY, KCNK16, DNMT3A, MARCHF5, SNAPC2, CAMK2N1, CDKN1B, PTF1A, CAST, SCD5, FBXL13, KCNQ1, CHMP1A, CYRIA, CDKN2B, EP300, CADM2, ARHGAP39, SETBP1, ZNF703, GPSM1, CDKAL1, SLC22A3, DCAF12, NEDD1, FANCL, TMEM161B, SEC16B, PTPRR, LRMDA, VTI1A, IGF1R, RGS17, ALKAL2, PGM1, CYTIP, ASAH1, TIGAR, USP3, DGKB, LMX1B, FAM13A, KLHL42, DLK1, UNC45A, FBRSL1, GOLGA7, SINHCAF, INTS8, LINGO2, ISL1, TFRC, SH2B3, TMEM154, THOC7, OSER1, FAIM2, MAP3K1, PCDH17, TMEM18, ACSL5, PDGFC, GIPR, RGMA, ATG16L1, NYNRIN, ZC3H4, BTBD9, SLC7A7, GCC1, LIG4, MTAP, GLP1R, ITGB6, ID4, LPP, MC4R, FGFR1, AP3S2, ANKH, GCKR, PDE3B, MTMR3, ZNF713, HMGA2, SLC16A11, BDH2, NOTCH2, FAM53A, CACNA2D3, ONECUT1, IMP3, LRRC74A, FAF1, CAMK1D, ZZEF1, FARSA, GIN1, JMJD1C, LPL, PABPC4, CHRNB1, KSR2, JAZF1, GPR26, MBOAT1, ITGA1, ANK1, FGF6, BOP1, GLIS3, ERN1, NKX6-1, IDE, SLX4, RFLNA, BMF, ST6GAL1, VEGFA, FTO, RBM28, KPNA2, GPC5, PIM3, WDR11, RBBP5, FRAT1, GRP, ACADS, MED23, PAX4, HHEX, PARP8, ENTR1, CCND2, ZBED3, MAP2K5, HTT, P2RY1, CASR, IGF2BP2, DCAF16, MPHOSPH9, SRGAP2, CTRB1, QSER1, UBE3C, RFX3, TSC22D2

Column: 42003_2026_10791_MOESM4_ESM.xlsx-Supplementary_Data_3-Unnamed_16
Genes (336): PTPN9, ADCY5, DNLZ, BCL2, DNMT3A, PATJ, ZMIZ1, NT5C1A, BHMT, CEP120, AGBL2, BDNF, EVI2A, TRPS1, SCTR, CAMK1D, SPRED2, NFATC2, ZNRF3, EYA2, FBXL22, CASR, EP300, CHMP1A, RFPL1, MYC, RBM6, NDUFS4, CYTH1, WSCD2, SAR1B, MTAP, VWA5B1, L3MBTL2, HNF4A, MANSC4, FAM185A, CERT1, KDM4B, LRRN2, RAI1, SCYL1, LRMDA, IDE, ESRP1, MRPS35, HMGB1, MBNL1, TOX2, POLK, SYCE2, FAF1, AUTS2, ATP2A3, ENPP1, CTRB1, YKT6, PPARA, IL17REL, FSCN3, NAGLU, DGAT1, JADE2, ZNF713, ARL15, GIP, GIGYF2, WFS1, SETD9, LIN7C, MYO5C, PITPNC1, KCTD15, CRY2, USP44, THADA, FANCC, ADCY9, ACSL1, SLC9B2, SIN3A, GCDH, MYL7, MDM4, PITPNM2, SUMO2, ZFHX3, ZNF257, MARK3, MAP2K5, RCVRN, C10orf67, PIK3C2B, PDE2A, NKX6-3, ERN1, BPTF, CHRNB1, CARMIL3, PTGFRN, UBE3C, SLC1A2, MTNR1B, COBLL1, JAZF1, MANSC1, SCD5, LPL, FAM13A, DGKB, CTSZ, PHF21A, ROR1, NOTCH2NLC, DNAJC19, NSD1, PRSS3, SUMF2, SPG7, RBM5, ANKRD11, PDHX, FBRSL1, IGF1R, MAP3K1, ETV5, ZNF664, PRC1, P2RX7, SLC22A3, KAT6A, NRXN3, GPRC5B, LAMA1, MOB1B, SNORC, IGF2BP2, ZC3H4, SYN2, ATP6V0A1, GNAS, FAM234A, HNF1B, PDGFC, MIER3, MSRA, GPC5, ONECUT1, PPARG, FTO, JMJD1C, SLC16A11, RGS17, PSMD6, L1TD1, CCDC92, LARGE2, PARVB, BRCA1, PTEN, MYL2, HAUS6, TCF7L2, FGF10, HNF1A, TCF4, DEUP1, NIPSNAP2, ADGRG6, TSEN15, DCAF16, UBAP2, RNF6, RFX3, KCNK16, PLEKHA1, MLX, CALCR, KIF6, SETBP1, ANK1, NRBF2, RASGRP1, PEX16, CCDC117, MED23, QPCTL, SNF8, RPL13, CFAP221, PPP4R3A, MAST2, RBMS1, NF1, CEP68, RFT1, XBP1, HERC1, CCND1, UHRF1, PARP8, BBIP1, UBE2E2, CELF1, GLP1R, USP36, PHKG1, TRAF3, FXR1, DTNB, LTK, KDSR, KSR2, ABO, GCK, LINGO2, MPHOSPH9, PABPC4, FNBP4, USP3, TCF12, INAFM2, MC4R, RALY, CDKAL1, TFRC, PCBD2, SLC2A2, LRFN2, CCND2, UBE2Z, PDE3B, SLC12A8, PGM1, CHST4, HIVEP2, VTI1A, RAD23A, ANKH, ABCB10, ALKBH3, LGR4, SLC7A7, TFAP2B, GLIS3, BRAF, ATXN7, LCORL, CMIP, REPS1, ZNF148, GP2, JMY, LRRC74A, RAB11FIP4, WNT7B, ARAP1, SLC30A8, ETS1, POC5, RREB1, NOTCH2, HMGA2, PAX4, OASL, SUGP1, MACF1, NUP160, NFAT5, EXOC6, RETREG3, TM6SF2, CRHR2, SNRPD2, BMF, NDUFAF6, HHEX, FAIM2, CHMP4B, FAM234B, HORMAD2, ZNF251, HERC2, MAP2K7, SINHCAF, FARSA, PSMA1, HMG20A, LMX1B, SKP2, NYNRIN, FAM53A, FBXO46, BEND3, GPSM1, JPT1, FGL1, MAPK8IP1, THOC7, EIF2S2, RPAP1, FBXL13, PKIG, SRGAP2, JPH1, ECT2L, AKAP6, IFT38, HSD17B12, GIMAP6, PROX1, GCKR, PRDM5, ST6GAL1, KCNQ1, ASAH1, UBE2R2, ARID5B, SMARCAD1, ANKDD1B, DPEP1, PNPLA3, DGKD, NHSL1, SAMM50, METAP2, ARMC7, PEPD, CALR, PRIM1, TLE1, ZNF664-RFLNA, PCM1, PDCD4, RND2, EPC2

Column: 42003_2026_10791_MOESM4_ESM.xlsx-Supplementary_Data_3-Unnamed_24
Genes (317): TCF4, TFAP2B, OIP5, DGAT2, GARRE1, PCSK1, GLIS3, MAPK6, GRK4, PRDM5, TCF7L2, CALCR, RNASEH2B, PLAG1, TP53, POLK, GLP1R, SMCO4, TLE4, HNF4A, RAD23A, PDSS2, TRAF3, PLEKHA1, CELF1, DDX11, SEC16B, HMGB1, CYTH1, BRCA1, GPD1, SLC1A2, NEDD1, ZNF43, DGAT1, MAP2K5, SREBF1, GOLIM4, USP43, SSR1, PIK3R1, RASSF5, AP1G1, PIM3, FOXA3, NCOR2, TLE1, UBE2E2, PHF2, CORO1C, HIVEP2, FGFR4, BCAR1, ITCH, LAMA1, AXIN1, MPHOSPH9, SUMO2, ENPP1, MTNR1B, EP300, AGMO, ADRA2A, PDE8B, ZFP36L2, SURF4, CAMKMT, PROX1, TRPS1, ATXN7, FBXW7, MAP2K7, IRS1, IGF1R, NPAS3, GNAS, MAU2, NHSL1, CCDC88C, NR1H3, SMAD3, DLK1, PIK3R3, P2RY1, SIN3A, RREB1, SLC22A3, PIK3C3, SPRY2, ACTA1, NKX6-1, VEGFA, QKI, TRIB1, POLR2J2, SLC1A4, CDKN1B, UBE2R2, BBC3, CAMK1D, HNRNPD, EYA2, GRIA2, GIGYF2, ZNRF3, ZFHX3, LCORL, OLFM4, RFX3, FXR1, NFATC4, RUFY3, ERCC2, ZNF429, RASGRP1, N4BP2L2, PSMB5, HERC2, ATP5MC1, LMX1B, ITGA1, CEP120, MACF1, ZMIZ1, FGFR3, PDE10A, BMF, LIF, PGM1, FAF1, PAM, CREBBP, WWP2, AP3S2, BCL2, EIF2B4, NF1, MKLN1, STAT3, INHBB, HHEX, CADM2, GLI2, GNAI2, HSD17B12, MBNL1, SERP1, CASR, ACP1, PPP2CA, SUMF2, ZBTB20, TSPAN8, SKAP1, ONECUT1, CRY2, PTPN4, CYTIP, ETV5, FST, CENPW, SSTR1, CEBPA, STARD10, UBE2G1, NADK2, GOPC, RBL2, SUDS3, PPARG, EFR3A, MSRB2, PSMC2, STEAP2, HMGCR, ANKH, SNRPF, EPC2, LPL, CBFA2T3, NKX2-2, LINGO2, NEUROG3, MYCN, KCNU1, RBMS1, ANK1, ARID5B, TRIP11, MAP3K1, PTEN, MNX1, JMJD1C, CACNA2D3, PPFIBP1, LONRF1, HMX2, BRAF, HERC1, PINK1, SLC36A4, LINGO1, LRFN2, MEF2C, UMOD, PPARA, GCK, CCND2, FRAT2, CENPE, INPPL1, GPC5, PEX7, PHETA1, FGFRL1, PCBD2, NEDD8, RBM19, TNKS, SOX2, WFS1, ST6GAL1, HNF1B, BCL11A, KCNQ1, NOTCH1, GUF1, KANK1, MAP3K3, AOPEP, RGS17, PRKCD, PIK3C2A, CRHR2, TLN2, PCM1, FGFR2, FGF10, DNMT3A, MYC, DLG4, CDKAL1, RELA, DPEP1, PTGFRN, SMARCAD1, CMIP, NF2, CHFR, MED23, HNF1A, PCDH17, CASP3, PDE3B, SENP2, ETS1, CBX3, LYPLAL1, MC4R, ARL15, TFRC, PNPLA3, PATJ, SST, NRXN3, GRM8, CCND1, IRF2BPL, AUTS2, PRC1, JPH1, NOTCH2, FANCL, SETBP1, MAPK8IP1, SLC12A8, FAM13A, PPP4C, WT1, SLC30A8, NFATC2, CDKN2C, CHMP4B, CDK8, COBLL1, MDM4, ZNF503, FGF9, PDHX, HMGA2, CHD2, HOMER1, PARP8, TP53INP1, CDK10, PTCH1, ADCY5, NCF2, SSPN, BDNF, CDKN2A, ATXN2, LIG4, TCF12, FOXK2, BPTF, DGKB, KCNH2, HAUS6, FBP1, SLC2A2, CEBPB, KDM4B, TAX1BP1, DGKD, LRP1, ERBB4

Column: 42003_2026_10791_MOESM4_ESM.xlsx-Supplementary_Data_4-Unnamed_4
Genes (119): CDKN1B, CAST, JMJD1C, SH2B1, ZC3H4, KLHL27, KCNK16, PGM1, CYBRD1, SND1, AOPEP, PRC1, ATXN2L, AP3S2, ZNF236, ACVR1C, WSCD2, C12orf43, TTLL7, PAM, PELO, EVI2A, RREB1, EP300, ASCC2, PNPLA3, HNF4A, THADA, GCKR, QSER1, TMBIM1, VPS11, GP2, HSD17B12, ANK1, SCD5, OR5B2, TRIM66, CNTNAP1, PTGFRN, WFS1, KCNK17, METAP2, SLC16A11, PATJ, GPBP1L1, SLC5A1, GLIS3, HSD17B1, PPARG, ZNF34, CHD1L, HMBS, GAL3ST3, JMY, ADAM30, ZNF799, KCNJ12, COASY, HERC1, HERC2, THUMPD3, C1GALT1, CWH43, TSEN15, PAX4, TM6SF2, PXK, IL17REL, ARPIN-AP3S2, ITIH4, PSMC3IP, DIP2B, NYNRIN, CKB, APIP, PTF1A, STEAP2, SLC2A2, OR5B12, NEUROG3, BOC, USP36, POLR2A, C22orf42, SLC30A8, PRIM1, CCDC17, MLX, UVSSA, LPL, CALCR, PPIP5K2, RNF34, APOE, ANKRD28, MC4R, CD19, KCNJ11, DDX20, DCAF12, TPCN2, MTMR3, NSD1, OR5B17, DOC2A, OR5B3, MACF1, TSPAN8, ABCC8, GLP2R, CEP120, MYRF, TUBG2, UBE3C, LRRC1, GPSM1, SCTR, PIK3R3

Column: 42003_2026_10791_MOESM4_ESM.xlsx-Supplementary_Data_5-Unnamed_6
Genes (283): PCDH17, ATG16L1, ZMIZ1, RREB1, LMX1B, PKIG, COBLL1, ZNF236, FADS2, NLGN1, DGAT1, SF3B2, TFAP2B, DIP2B, PCBD2, GLP1R, UNC5C, CDH7, ANKDD1B, PITPNC1, CCM2, GCKR, TCF12, SLC30A8, FXR1, GALNT3, CYTIP, LAMA1, MYO5C, ARMH4, GLP2R, HNF4A, KCNJ12, TM6SF2, UPK3B, MTAP, GJC1, NOTCH2, FCGRT, FOCAD, RGS17, ZC3H4, DNAH7, TCF4, FTO, GRID1, TCF7L2, ZNF799, PTPN9, XKR6, STRBP, ANKH, CYBRD1, TRPS1, SCD5, GMEB1, CPLX1, DGKG, CACNA2D3, TECTB, DNMT3A, PDE3A, BAIAP2, CEP120, FBRSL1, MAEA, ADCY5, EMSY, GCK, DGKD, PDHX, CCND1, ATXN7, IGF2BP2, PPARG, DNAH8, EP300, PDE3B, IFT38, KCNJ11, PPP3CA, GPC5, LRFN2, ZNRF3, APOE, MAGI2, SPRED2, P2RX7, SYT14, AOC1, NQO1, PDXDC1, TET1, KCNK16, MED1, PTH1R, CTBP1, DEUP1, MTNR1B, GLIS3, INKA2, CHD1L, KCNH7, FUT2, PLEKHA1, BTRC, NF1, PLEKHM3, ARL15, JAZF1, CCND2, MAP2K5, NUFIP2, ERLIN1, CDKAL1, MYO19, MSRA, FAF1, ETS1, RASGRP1, PGM1, CNTN2, HERC2, PPP4R3A, SLC7A7, WSCD2, MPPED2, CRTC1, QSER1, EYA2, PIM3, BCL2, UBE2E2, C1GALT1, CPNE4, TRMT61A, KIF6, RFLNA, PRDM5, NKX6-3, ERN1, PROX1, LDHB, UBE3C, MOV10L1, ST6GAL1, BMF, MED23, SLC5A1, PTGFRN, ESRP1, MDM4, PNKD, BOC, FAIM2, GIN1, TOM1L2, PRUNE1, CALCR, MGAT1, THADA, AUTS2, MNX1, HNF1A, MBNL1, CMIP, GP2, TRAF3, DGKB, KLF1, SRGAP2, RALY, HTT, BBIP1, NYNRIN, CTRB2, CHRNB1, GPSM1, SLC12A8, BPTF, PTCH1, OPRM1, SCTR, VTI1A, SLC2A2, WFS1, CTTNBP2, GSE1, SLC22A3, PPP4C, NHSL3, AOPEP, TSHZ3, HMGA2, RELN, HERC1, JADE2, PEPD, CBX1, MOB1B, EPC2, USP36, BMPR2, BRAF, SLC1A2, ABCB10, JPH1, PNPLA3, ASAH1, STK11, ARAP1, PAM, BEND3, MACF1, TTLL7, NFATC2, MAP2K7, JMY, LRRC1, LEPR, BEND7, ACSL1, PXK, CD276, ATF7IP2, PAX4, ATP2A3, PATJ, FAM107A, NUS1, RBFOX1, ZNF251, SLC8A1, MYO3A, TANK, LTK, EXOC6, RABEP2, SEC24C, TPCN2, PRC1, TRIM63, ZNF268, LTBP3, HAUS6, USP44, SPG7, HNF1B, CAMK1D, METTL16, RPTOR, HMGB1, SINHCAF, SLCO4A1, HSD17B12, RANBP3L, ANK1, GRB10, NSD1, TRIM66, CDKN1B, ZFPM1, VPS11, BDNF, MAFA, LARP1B, NRXN3, TLE1, FAM234A, ECT2L, SETD5, IGF2BP3, BCAM, KCNQ1, RNF6, INSR, IGF1R, BTBD9, CRHR2, CASR, ARID5B, FAM227B, MRPL23

Column: 42003_2026_10791_MOESM4_ESM.xlsx-Supplementary_Data_5-Unnamed_26
Genes (421): ARL13B, ONECUT1, HMGCR, ZFP36L2, TRIM7, BCL9, RNASEH2B, GSE1, SREBF1, MGA, STEAP2, TLN2, UMOD, ATXN2, PEX7, CBX3, FAH, SLC12A2, FBXW7, JMJD1C, TPCN2, PARP8, NRXN3, MAP2K5, UBE2R2, ZNF512B, GNAS, MYC, RGS17, SSPN, CPNE4, DGAT2, G3BP1, CEBPB, STXBP6, PSMB5, IQCN, UNC5C, DLK1, MBNL1, PTDSS1, HINFP, PDE3A, PPARA, BBC3, THBS1, NLGN1, LYPLAL1, PCM1, PCBD2, CCT6A, GAD2, MAGI2, FGFR2, ETS1, TFAP2B, HHEX, HNF4A, ACVR1C, CMIP, HNF1A, PDE8B, SPRY2, LINGO1, SIN3A, PHF12, SURF4, SIAH2, MPHOSPH9, ZFP91, ADRA2A, MEF2C, NOTCH2, NHSL1, HERC2, DDX11, KPNB1, SGCG, ANK1, PSMD14, TLE4, FGFR4, ZNF703, ABHD18, FOXA3, PRR14L, WWP2, TP53INP1, HNRNPD, LPL, PPP2CA, HIF1AN, PDHX, MACF1, PLEKHA1, HDAC1, NEUROG3, TRAF3, RAD23A, PDXDC1, PTGFRN, BCL11A, GLP1R, PATJ, GPAM, PDHB, TLE1, ZFPM1, TCF7L2, CFTR, KDM4B, ITCH, BTRC, GOPC, CDK8, CEBPA, EP300, PRKCD, FGF10, TCF3, MKLN1, TRIB1, MCTP2, PRDM5, TPBG, STRBP, NCOR2, PTEN, LRFN2, MC4R, ST6GAL1, AUTS2, SORL1, LDHB, LONRF1, RBM19, SLC25A12, MAN1A2, CADPS, PIK3R3, HOOK2, DNMT3A, KCNQ1, ANKRD28, ACTN1, PDE3B, BMPR1A, PPFIBP1, ZNRF3, JPH1, CYTH1, CCND2, STX8, ZSWIM8, KCNU1, AP1G1, AP3S2, TAX1BP1, NEDD1, ZC3H13, NOTCH1, HERC1, PDX1, PTCH1, STARD10, FXR1, PAX4, ZNF429, GRM8, PRICKLE2, BCAR1, FRAT2, PGM1, SMC4, RBL2, SLC12A8, GPC5, PRC1, ARL14EP, MDM4, COBLL1, PPP3CA, RPTOR, RELN, GCK, FGFR3, CCND1, ZEB2, DGAT1, WNT11, PNKP, MED1, MAP3K1, ATP5MC1, EYA2, IGF1R, RBFOX1, CRHR2, TET2, UBE2G1, ZFHX3, PIK3C2A, UBE2E3, RASSF5, GLIS3, LRP1, CHMP4B, SKP2, QKI, ATF7IP2, FGFR1, CAMK1D, CUX1, GALNT3, SLC25A29, GPD1, CBLN4, BRCA1, NRP1, PIK3R1, IRS2, AXIN1, RELA, PSMD4, KCND3, GRB10, PTF1A, FAM227B, CDK10, DGKD, MAU2, KCNH2, MAP2K3, INSR, ZFAND3, CHD2, CADM1, FANCL, CAMKMT, ZMIZ1, NEK6, NKX6-1, ITGA1, SUMO2, FGFRL1, LMX1B, MNT, TRIP11, SLC2A2, PAM, G0S2, NCF2, CALCR, BCL2, MAP1A, SLC30A8, SUMO1, UNC5D, TRPS1, ADRM1, EPO, PRKACB, BDNF, PINK1, GIGYF2, SNRNP70, GCLC, ARID1B, KIF5C, NPAS3, CDH7, IRS1, XKR6, SNRPF, TRIM63, ARID5B, TRIM66, TET1, DLG4, HMGA2, DTX2, MYCN, PCSK1, VEGFA, SETD2, TFRC, CCM2, LAT, SSTR1, ADRB1, HSD17B12, HAUS6, LAMA1, HDAC4, FRYL, ZNF395, DGKB, ZNF503, SLC8A1, PIM3, FST, NFATC4, PPP4C, ABL2, OLFM4, UBE2E2, OPRM1, SCRIB, CREBBP, CKB, PROX1, FGF9, TP53, IRF2BPL, FOXA2, ATXN7, MAP2K7, FOCAD, HEXIM1, RUFY3, CDKN2C, SETD5, WT1, HMGB1, PNPLA3, FOXP1, ERBB4, PPARG, PTPN4, CEP120, TCF12, EIF2B4, APOE, C8orf48, TNS1, WFS1, BCL2L11, ACP1, FADS2, ETS2, GUF1, TSPAN8, TSHZ2, CENPW, MAP3K3, SMCO4, BMF, HOMER1, INS, SLC22A3, CDKN2A, SLC36A4, SLC1A4, SST, ANKH, BPTF, HTT, OPRD1, SEC16B, C1GALT1, MYO19, NF1, MED23, CHFR, PCDH17, GNAI2, HCN1, ACTA1, N4BP2L2, KCNH7, CDKAL1, KANK1, LIF, LCORL, TNKS, ARID4A, BRAF, CORO1C, EPHA3, ACADSB, STK17B, NFATC2, NREP, MAPK8IP1, TSHZ3, ZNF236, GOLIM4, PLAG1, GNRH1, BOC, SGCB, TCF4, PML, SSR1, C4orf33, TRA2A, CELF4, PDSS2, CDKN1B, HIVEP2, ARID4B, ADCY5, FBP1, LEPR, CREB1, CACNA2D3, ZBTB20, EFR3A, ETV5, ABCA1, SUDS3, CASP3, RBBP5, EBF1, CASR, MNX1, HNF1B, FRMD4A, RASGRP1, FXYD2, INHBB

Column: 42003_2026_10791_MOESM4_ESM.xlsx-Supplementary_Data_7-Unnamed_1
Genes (85): PROX1, GLP1R, UBE2E2, LINGO2, ANKH, ITGB6, BDH2, RFX3, KPNA2, NKX2-2, PTGFRN, ZZEF1, SFMBT1, WDR45B, BOP1, PCDH17, RBM6, CKB, MTNR1B, KLF14, TLCD3B, DHODH, KCNQ1, TMEM18, RREB1, STEAP2, ONECUT1, NEDD1, GP2, THADA, LMX1B, MPHOSPH9, FAM234A, SUGP1, CDC123, MRPS30, KL, RAI1, LONRF1, CCDC9B, ACSL1, RASA4, SCYL1, DCAF16, GPC5, SSPN, LPL, TCF7L2, HNF1B, CTRB1, HSD17B12, APOE, CADM2, GPSM1, FGF9, CDKAL1, FANCL, AUTS2, EYA2, ADAMTS9, PDE10A, ETV1, HMGA2, FAM13A, RIT2, RBBP5, LTK, GRP, RBM19, CAST, SLC30A10, EIF2S2, RFLNA, CAMK2B, PDGFC, JAZF1, LIG4, SETBP1, POC5, CELF1, ITGA1, GLIS3, C2CD4A, OSER1, IRS1
